Gene lists read by software from the paper's tables and supplementary files (Rummagene). Names were converted to human gene symbols, whatever the organism studied; row order is not kept.

Genes (1514): ALOX15B, NUDT16, ADM, CD300C, DTNA, DUSP10, ACE, DBNDD1, AGR2, SLC7A7, ATL3, PCMTD1, AIFM3, CD37, DAAM1, SLC16A2, MGST2, EXTL1, CARF, TAFA3, KCTD7, CDHR4, IFT80, CCDC170, CRYZ, DMC1, TMEM266, HERPUD1, ZNF503, ACSS2, LNPEP, DNAH14, HOXD4, OTUB2, ENTPD5, ZFP82, AK7, ARMC12, PCSK4, PTK6, ERRFI1, CARMIL3, GAB2, P2RX3, JAK3, DNAH17, SEMA3B, MYO15B, SETBP1, CLMN, PPP1R9A, ADGRA2, STX1B, PROSER2, LURAP1, SMKR1, COLGALT1, GPRASP2, AIRE, PACSIN1, HDAC5, SAT2, ESRRB, SEMA3D, FNDC5, ABCB9, EPHX1, ITGAL, LAG3, FAM227B, STOML1, ALOX12B, CCNO, SH3PXD2A, ENTHD1, SESN1, SEMA6B, MAGI1, SPATA6, ZBTB25, KCNK17, DOCK5, ARHGAP18, PLA2G10, KCTD19, CD82, ANK1, PXDN, NEIL1, SORBS1, BSND, HOXB7, FBXL8, LRP4, PPP4R4, GPR142, ASPG, SLC35G2, TTC9, MYOZ1, PGK1, AQP3, PSD, PDGFRB, SRCIN1, ACHE, GLTPD2, BBX, DOK2, ATG2A, CATSPER1, RGS14, NME7, PECR, SOST, SGPP2, GRAMD1B, VWF, TMEM86A, SYTL2, MYL4, SULT2B1, DZANK1, IL2RA, OCIAD2, VSIG10, CABP2, ASS1, SLC44A2, HOXD10, HIF3A, HES7, SBK2, CALCOCO1, RIMKLA, TAS2R41, NMRK1, PFKFB3, ATP6V1C2, VIPR1, DDIT4, ADAP2, HSP90B1, PTP4A3, ST6GAL1, SEMA4C, GPC2, TRIM63, SCNN1B, MYO1G, SLC47A2, ZNF282, MAPK3, REEP1, ACKR2, TMEM190, GPD2, EVL, CHRD, DRC10, NOTCH3, FBLN2, GABRD, PADI3, AUH, DLL1, PRKAR2B, TMEM134, PPM1M, TFR2, MYOM3, COQ8A, PPL, RHBDL1, SLC6A5, MFSD6, ITGB2, TSPAN32, SERINC5, SIGLEC1, PRRT2, SPAG4, MBD5, TMEM40, PNRC1, SYP, SYNC, PDK2, RBPJL, FER, TTC23, WWTR1, ADAM11, GDPD5, CLTRN, RAB39A, LIPH, SULT1A3, DGKQ, CBLB, HSD17B2, SENP8, ASIC2, SEPTIN12, TMEM102, EPN3, LHFPL2, TH, TFEB, LGALS13, PLPPR1, CREBL2, HAO2, CLCN1, FYN, NIPAL2, LY6D, COPG2, NT5C1A, SEMA3F, TULP2, ARRDC4, HBP1, RAP1GAP2, PTGES, ZNF248, PCYT1B, EGFL7, AGBL2, C5, P2RX7, MEX3B, TPD52, NCAM1, SAP30L, KHNYN, B3GALT2, SNX32, SLCO2A1, TBX10, TMEM278, CAB39L, DTX3L, RB1, GABBR1, EXPH5, UNC80, ARRB1, MTSS1, AKAP12, PTX4, SYNGR3, PHF21A, TMEM135, ABCA3, MTHFD2L, GALNT5, ITGA10, IQGAP2, TLR3, CLHC1, BBS10, MYH7B, EFEMP2, MCF2, PLEKHF1, DRC1, GAS2L2, SLC4A9, BNIP3L, DMXL2, HSPA12A, ARID5B, DEPTOR, EEA1, CLPSL2, CSRP3, PRAM1, ABLIM1, TNIK, ZFYVE28, CDKL2, FAM131C, SNAI3, SRSF6, MTUS1, ACSM3, KLF13, MARCHF10, CATSPER2, MKS1, TBC1D2B, BACH2, PINK1, BDH1, ERO1A, TSSK4, LDHA, RPS6KA5, SPA17, DGAT2, MMP9, IGSF3, IL21R, RADIL, ORAI2, ZSCAN20, DNAH1, SCD5, YIPF3, SLC25A40, HS3ST1, CTDSP2, CGNL1, LCA5, FOLR2, ZHX2, KCNK4, ESPN, ALOX5AP, RGS9BP, CCDC180, SLC2A9, GRK7, CHST1, PTPN5, SIGIRR, QPRT, CDH16, CD80, PLXND1, TESMIN, CRADD, ACBD4, PIWIL4, CACNG7, CLRN3, HOXB6, GAS7, L3HYPDH, IGFBP6, CATIP, SPSB1, CDK15, POU2AF1, PPP2R3A, ZMYND10, PNPLA3, MYH14, SBF2, ABLIM2, KCNK7, SCD, DENND3, CYP24A1, SPRED3, GUCA1B, KCNIP2, TMEM141, OTOF, APLP1, PREPL, RNF222, CD109, ELFN1, HAPLN2, ARHGAP25, MYLIP, NBR1, VXN, CLDN19, UPK3A, CNDP1, RSPH1, MTMR4, CD9, RUNX3, RBPMS2, SLC46A2, HIBADH, OLFM1, MUC13, WDR93, GDPD3, RAB3A, DECR1, AIF1L, NOS2, SBSPON, FCSK, SEMA3C, SLCO2B1, STAU2, ZNF182, IDO2, HR, SENP7, HOXC4, ADAMTS13, MACROD1, TNNI2, ELOVL3, HOXC8, DENND6B, TMPRSS7, GRM4, ABAT, KCNE3, FAM162A, ITGA11, RGN, GRIN3B, FUT2, PRSS16, NOP53, PTPN21, CYBRD1, CTF1, TMEM232, ZBTB37, CBR4, IL13RA1, LMOD1, NIM1K, CEBPD, SIX4, GIMAP4, C2CD2L, ADORA2A, TULP1, TMEM45A, NRARP, PTGDS, DAPK2, MMP15, SLC26A11, RAB33A, HPS3, DLG4, SLC38A3, KDM4B, SEMA6C, NRL, GLI1, PIP4P2, WIPF3, RIBC1, SDR39U1, WNT5B, IL34, PRSS56, CBLN3, AHR, SELENBP1, DCP1B, ATAT1, CD86, FSIP1, DDHD2, RAB17, FAM178B, NAPSA, MAP7D2, CREG1, RUNDC3A, ANKRD44, PDP1, WNT9A, ZP4, BNIP5, MICU3, AMDHD1, NXPH3, NFATC4, STAB1, KRT8, ADGRG5, SLC6A7, TLR5, MEGF11, CCDC13, MEGF10, DCST1, AZIN2, LIMK1, TNS3, CHST11, CSMD1, SPOCD1, EFCAB7, KCNIP3, ROR1, HSPA5, ETV5, SUGCT, MYOZ3, USHBP1, NCOA3, GPNMB, CCDC136, ADGB, PLA2G6, KIF13B, PCDH1, GBX1, ZNF516, DPY19L3, MSANTD3-TMEFF1, DOC2A, PPM1J, IGSF8, ARSK, ABCG5, ANO9, IRF5, TSPO2, ST6GALNAC1, RHOBTB1, SQOR, PDZK1, FAM78A, NIPSNAP3A, ANKS4B, CHD6, PRELID2, SRGAP3, ACADL, RAB20, ADAMTSL4, AP3M2, GPR157, KLK4, NRTN, EXD1, FIG4, SHANK1, SLC4A11, KIF5A, ELOVL2, CFAP61, TTC16, ETV1, KANSL1L, ZFP14, PRKD2, TTC28, UNC5CL, NRAP, ETFRF1, SYNGAP1, SRL, LRRC31, GRIK5, PDCD4, ITGB8, MGLL, SNPH, PPFIA4, CBFA2T3, ASB15, TRPM6, GSAP, RNF125, NDRG1, PRKCG, PRKCZ, CD163, KRCC1, PDK1, CYP26C1, CACNA1F, THNSL2, ENHO, KATNAL2, ZFYVE1, CAGE1, INHBE, ZNF394, NTN5, MYBPC2, KDELR3, KMT2C, ACAA2, CELF5, ABCG1, BGLAP, TCTN2, VDR, IGFBP1, IL19, MPI, KDM4C, FGGY, GFRA4, GALNT4, RTN2, TMEM95, KLHDC9, NOTUM, ISYNA1, XRRA1, IL20RA, EDN2, P2RY6, C15orf61, CC2D2A, ATP2B3, ZNF827, CDKL1, L3MBTL3, USP49, TMEM59, ASIC1, COL23A1, YPEL4, CHRNB1, PITX3, SLC29A4, LDHD, MEIS1, ECE1, FBXL20, SYT11, SERPING1, MST1R, FLCN, PXT1, RAB40B, ASIC4, S1PR1, COL13A1, TTLL8, EEF1A2, ACP5, MPP7, TNNI1, DNAH5, GANC, SFXN3, FEZ2, MT-ND6, HNMT, GALNT6, DKKL1, IZUMO4, ZKSCAN8, RNF122, SLC1A2, OSM, TRIQK, CREB3L3, MEAK7, TFAP2C, VILL, ANKRD24, PATJ, METTL27, FAM78B, FBXO41, GNA15, LMBR1L, TMEM158, CLIP3, ABHD4, KLF15, CTXN1, FCHO1, CASKIN1, B3GLCT, BEND7, H2AC6, ZBTB5, CEACAM16, SCN4A, SHISA7, TMEM220, TCIM, PTK2B, DMTN, DUSP15, HMGN4, PNPLA1, VPS13C, STX7, SPACA6, WDR64, WNT11, TNNI3, CD300LB, TPPP3, MEX3A, ADD2, MGST1, GKAP1, TEX22, DNMT3B, ZHX3, CPLANE2, WFIKKN2, RDH16, HELB, TRPV2, CNTN3, SCN3B, SLC12A3, ATP6V1B1, MYORG, GUCY2D, RFX3, DCHS1, VASH1, H2AJ, BAMBI, DEPP1, TRAPPC6A, DACT3, CSPG4, C6orf52, HMCN2, RORA, SLC8A3, GP9, AP3B2, MBOAT2, SYTL3, OPRL1, ABHD18, MAST1, OPHN1, POU6F1, CA11, PLPPR2, C9orf152, YPEL5, PTPRU, FBXL2, RORC, ACAD11, TFCP2L1, PLXDC1, CDA, SKIDA1, TMEM205, PIR, CCR7, KCNJ9, THPO, ANXA13, IQUB, CFAP100, PLIN4, TCEA2, EML6, CHRNA4, SYT7, TGFBR3L, ERO1B, CIDEA, CYP39A1, POU2F2, PRXL2B, FAM43B, CREBRF, FN3K, LRRIQ1, FITM1, DENND2D, YPEL1, SPTBN5, NAGS, DHRS1, IL17RD, AQP2, FBLN1, HOXC13, IKZF3, WNT6, SGSM2, KLHDC8A, ITGA6, ACTR6, CEP85, TLR6, SLC13A5, PDE4C, PPP1R1B, ZNF398, CDK19, MLNR, SDF2L1, CFAP74, SIAE, CADM4, CRYAB, TUB, POLI, HPCAL4, SERINC2, KLHDC1, ZBTB46, FAM177A1, SLC30A3, STEAP3, ENPP5, OTULINL, LRRC32, PLA2G4A, PIP5KL1, ARID5A, HHAT, DBP, MT-ND5, LY75, KCTD11, PRPSAP2, COL4A3, LMNTD2, BRIX1, PNP, ABI2, IL16, MARCHF8, MAPK10, ASPA, UBALD2, TMEM213, TMEM182, ATP2A3, FGR, ACRBP, SEL1L3, ERBB3, MPP3, SLPI, JRKL, MAPK11, GRAMD4, TCAF1, TEP1, TKTL2, TCEAL1, ARHGEF25, CTIF, PIANP, PKNOX2, SLC16A11, MAPK15, TEC, MICAL1, PLIN5, PPM1N, EGLN3, NOXRED1, RNASEL, EVI2B, GPR75, DYNC2H1, OTOG, ID3, FOXO4, ZC2HC1A, DNM1, C1QC, ZAN, TRPV3, ZNF512, CNTNAP1, PLEKHM1, ABCC11, STARD6, ZNF366, NEURL3, ZNF404, MYBPHL, PPP1R3C, NGFR, CD226, ZC3H6, ENKD1, TEAD3, CFAP206, FGFBP1, ERBB2, CARD14, EPDR1, SLC25A27, ENTPD2, CDHR3, COPZ2, UST, NYAP1, MMP17, OIT3, KREMEN1, PON1, CPNE4, GIN1, BAIAP2L2, IGDCC4, EFNA3, SLC52A3, FPGT, SEC31B, GPR137B, CCN4, MMRN2, ABCD4, HOXA1, SLC27A1, MANBA, PAPSS2, FAM111A, VPS37D, PLEKHM3, SLC28A1, TNFRSF4, FKBP1B, C14orf119, KCNN1, HOXA13, MAPK12, LMO1, FANK1, SNX15, BBS2, MFRP, CELF6, KRT5, SLC13A4, IQSEC2, ABCA7, DAPL1, TMEM45B, VPS13A, PDE6C, TMPRSS2, ANK3, NIPAL3, CPNE8, ATP6V0A4, METRNL, SHISA4, RUNDC3B, ZNF331, S1PR5, DNAH7, ADAM33, P2RX1, PRSS22, GBE1, GAL3ST4, CNTFR, PLA1A, SPG11, ZC3H12D, MYO5B, ROBO3, TLE3, LOXL4, SESN3, VASN, CACNA2D2, KLHL17, TOX2, PTPRJ, LHX2, DYNLRB2, STPG1, COL8A2, OLFM2, APC2, CTTNBP2NL, SH2D4B, HSD3B7, MTFR1L, HSPB1, APCDD1, DEGS2, GPR3, SHC3, EXOC3L1, SLC16A10, INSR, GDF15, SPI1, CHRNG, PAPLN, RNF39, CEBPA, JHY, SLC50A1, TSPAN10, LDHC, CCDC69, SCNN1A, VWA5B2, CAPN8, CAPS, JAML, GRIA4, SV2A, MB21D2, TGFB3, SLC25A42, SLC26A6, ENOX1, SERPINB6, SLC5A5, GAMT, RAPGEFL1, EFR3B, GNE, ADHFE1, HYAL1, MISP, TRPM4, BCAN, RBP3, CYP8B1, COL6A2, ADGRG7, TMEM25, NTN1, NKX3-2, MEST, PLD1, TREH, SYN2, LTF, TRNP1, GIPR, MIOX, FAM8A1, CIITA, LRBA, CPED1, CHAD, PBLD, JSRP1, TFF2, ENPP2, SYT8, ARSA, PTCH1, NUDT12, TTC21A, ZCCHC24, SLC34A1, TLCD5, RHOQ, SAMD10, SNX33, FLVCR2, TTC38, ZNF532, AIG1, STAC2, TRAF3IP2, EVA1C, TMEM35A, KIAA0319L, NUP210L, EZH1, HFM1, MAP2K6, KRT222, MINDY2, CDH3, ZNF277, CD207, DAPP1, MAPRE3, ERMP1, RALYL, MYCBPAP, RASGEF1B, PDZD9, GABARAPL1, UNC13B, MAMLD1, BBS9, MMEL1, ETNK2, PDK3, EPHB3, QPCT, UTRN, PM20D2, HACE1, CSGALNACT1, PLCD1, ARL6IP5, TPBG, HPN, LIMS2, LNX1, UGP2, SYN3, NMNAT3, PNPLA8, ENO3, SPATA17, FBXO24, FSD1L, CYP4F3, MCF2L, SLC2A12, ADORA3, DRC7, MCTS1, NBEA, CDKN2D, KCNH2, CCNG2, PALM3, KCNJ16, C3, SYTL1, SALL2, ZNF879, ZFAND4, CCM2L, MPND, CCDC24, RGS17, TTC7B, ARRDC3, DES, MXI1, PTGS1, TSPO, SLC44A5, DRC11, TMEM106A, HSD17B11, PPP2R5B, TMEM8B, ADAMTSL5, ADSS1, ADGRF1, CCDC39, IGFBP5, LTB4R, SIGLEC15, SARDH, SP7, SYT12, CATSPER4, ZNF467, GLP2R, CCR4, FBXL16, GGN, SCEL, PHLDB2, MR1, SHANK2, FRMPD1, TJP3, DNAH3, KDM5B, NYX, SLC27A3, FBXO17, NDRG2, LGI4, CD27, DBH, HOXD3, ATG9B, NTF4, TCF7, CYP7A1, HAS1, GAS6, TUBA8, TAGLN3, KLHL8, KLC4, LINGO1, DNMT3A, PLEKHA2, LPO, TMPRSS3, DGKG, STAT1, GRIK4, TSPAN2, CITED1, C6orf15, EPS8L3, RHBDL2, HOXC9, BCAS1, ANXA9, RAP1GAP, PHKB, BCO1, CFAP70, LYZ, KCP, PJA2, SMARCD3, PLPPR3, MXD4, MLXIPL, RAPGEF3, TTC29, DNAH12, MTTP, GJA1, SLC2A5, AMBP, SGSH, MITF, ABCA1, UPP1, LYNX1, ARHGEF19, SFT2D2, CHD2, PTPRM, THBD, ARL13B, DCT, MSI2, CEP126, ZNF546, HKDC1, EFHC1, TIGD4, MAML3, C11orf86, RHEX, NEUROD2, VTCN1, SLC7A11, SEC24D, GOLPH3L, FSD1, XRN1, OXCT1, B4GALT6, ITM2B, SH3TC2, CRLF1, LY96, ASPHD2, DERL3, LY6G6C, KAT2B, REM2, KEL, SPPL2C, PADI6, DLX6, WEE2, SLC25A48, CIDEB, SEPTIN3, ESPNL, TLR9, NDFIP1, LGALS3BP, TP53INP1, ADIG, BANP, TMEM207, P4HA1, FGFRL1, MACC1, HGFAC, CTTNBP2, ZFHX2, INKA2, CASTOR1, NFATC1, SEMA4G, CD48, CEP112, IFT46, NCF4, SCUBE3, NOL11, CHRDL2, ZFC3H1, KCTD16, OGA, HRC, SLC25A45, BGN, TLR1, AGTPBP1, LMO2, COG5, ROBO4, SLC35F5, RBL2, DCDC2, BMF, ADAMTS9, ACAP1, KLHL38, GJB6, TMEM260, BCL2A1, HERC3, ADRA2B, SNCB, ANKRD37, IGSF9B, PNCK, VSTM1, ARHGEF15, KIF19, FSD2, PSD2, MAN1C1, TUBB4A, NFS1, KLHL24, IFNE, ALOXE3, CROCC2, EFHD1, GFAP, TMEM106B, MCF2L2, NPDC1, KLF12, PPP2R2C, FSCN2, SAT1, FGFBP3, COL5A1, CSDC2, MID2, CACNA1G, PLEKHA4, EFCAB5, SGCE, SYT16, APOLD1, ETV4, HID1, SLC44A1, ADAM19, GRAMD1C, CIART, ZNF618, PIK3CD, PFKFB4, FOXF1, GPR35, PIK3IP1, WTIP, NEK11, TMEM71, RAB44, GPR176, SH2B2, ZNF683, INHBC, AGBL4, CYP2S1, LSP1, FOXR1, APOM, GCNT2, GPR156, EPS8L1, CCDC171, RIMS3, PPP1R14A, THNSL1, TRIM46, WSB1, FLT4, PADI2, RARG, HSD11B1, VWA7, EBPL, CTDSPL, NRP1, NPC1L1, ENOSF1, AMOT, SEMA4A, DLGAP4, NPR1, PKD1L2, BCKDHA, P4HA3, HSPA1L, FRAT2, FGF21, MINDY1, AGAP2, WIPI1, DTX4, BBC3, C7orf57, HECA, TSPAN15, SPTB, PPP1R3B, AGMAT, UNC5A, CPNE6, SEMA3A, ACAT1, TMPRSS6, PAIP2, SCN1B, SGK2, SERPINF2, AKAP7, JMJD7, NTNG2, SMIM1, ATP8B3, YPEL3, BPIFC, CCDC160, RHBG, OSCAR, JAZF1, TTLL6, KREMEN2, TNFRSF18, HOXC6, TMEM170B, WSCD1, FAM171A2, TEX14, PTPRN, H1-0, CAMK2A, MT1A, CNNM2, UBAP1L, MTURN, HELT, IMMP2L, FGF9, RHOJ, FAT2, DSG1, ABCG4, LRRC46, RASSF2, COL1A1, SLC60A1, DDR1, PRND, FAH, GJA8, FTCD, ABCA5, ADORA1, CUBN, AEBP1, CCDC15, SGSM1, RND2, WNT1, C8G, DDR2, ANGPTL2, DNAI2, USH1C, FZD2, APOA4, NPHP3, PLEKHH3, LRIG1, EIF4E1B, ZNF395, CACNA1C, KRT18, KCNJ4, CHODL, SMUG1, RHCG, GOLGB1, CFAP91, MYO7A, CDS1, SCUBE1, HSD17B1, BPIFA1, RALGAPA1, SLC16A4, CTSO, KLF11, CCPG1, CDSN, SPAG9, APAF1, ALPK3, WDFY4, NUMBL, TRPC1, POFUT3, SLC22A7, TTC39B, TCP11L2, SLC25A41, POLR3GL, SULT1C4, RUFY2, DDO, MEIOB
Column: pone.0355142.s009.xlsx-Sheet4-Unnamed_7; pone.0355142.s009.xlsx-Sheet4-Unnamed_15

Paper: PMC13750538 (part 3 of 3)
